Source: Rummagene, which extracts columns of genes from supplementary tables. Genes are given as human symbols even where the study used another organism, and not in the table's order.

Genes (5): RPS20, RPS25, RPS23, RPS24, RPS21
Column: 12871_2025_3538_MOESM2_ESM.pdf-1-S26

Paper: PMC12801853
